Paper: PMC6503873 (part 2 of 3)
Gene lists read by software from the paper's tables and supplementary files (Rummagene). Names were converted to human gene symbols, whatever the organism studied; row order is not kept.

Column: aging-11-101904-s002.xlsx-BL_Y_vs_ECC_Y-Down-regulated_genes
Caption: baseline to post-exercise, and for the overlap between contraction types can be found in **Table S1**
Genes (196): MAMSTR COLEC12 KBTBD13 TAB1 AP1S1 SESN1 FGD4 SGPL1 EHMT2 BAG4 ZNF174 ZC3H6 TCF15 HES1 CNST HOXA11 APPL2 DIXDC1 PIK3IP1 SIN3A ID1 LRRK2 FAM217B RAB2B DBP VSIG10 LDB1 PER3 CPEB3 MTNAP1 MTMR4 RECQL5 SLC27A1 GOLPH3L REEP2 CTDSP2 CDCA7L FAM131B CA4 CXXC5 TSC1 WBP1L POLH N4BP2L1 DDIT4 SLC12A6 MACROH2A2 ZNF273 MYLK3 FAM13C MACO1 SOX13 NUDT12 DUSP7 ZMYND8 ATOSA RGMB LGR5 ZFHX4 ZNF619 PLEKHM3 TMEM187 IDH1 LRRC8D ABHD16A EXD2 RAB40C RGS9BP FBXO46 SLC35E2B NEDD9 PHF3 GPRC5C CEP85 ATP1B4 HPS6 TOB2 SLC1A3 CDKN1C GATA2 KDM4A ZNF618 TNRC6B TRIM65 LRRC14B LGALSL GLRB AQP4 TECRL SETD1B PER1 ZNF594 CDKN1B CTSC RFX7 P2RY1 RBM43 FAXDC2 ZMYM3 MIA2 RGS3 ENPP5 TSC22D3 ANKFY1 UNKL SLC6A1 ABCC5 PITX3 UBE4A UBALD2 SMO CIART CEP192 LZTS2 PRR12 ZNF555 SIX1 MDN1 VEZF1 DORIP1 ZDBF2 GAB1 ZXDA SELENOP ZNF148 BCL7A TENT5C IRF2 SLC12A2 IL17D RMI1 KBTBD2 SLC46A3 ZNF554 ABCA1 CECR2 NFKBIA ART1 ACVR2B TMEM131 GADD45G ZNF549 HLF PFKFB3 ADIPOR2 CHRNA10 C1GALT1 TXNIP SLC38A3 FADD SLC25A40 CASP8AP2 IFI44L AVIL NDRG3 GPATCH8 SLC7A8 TSHZ1 KLF2 RHOBTB1 PPM1K AMER1 NR3C2 SOS1 NR1D2 PCF11 SLC43A1 LBX1 H6PD TEF RCOR3 PLCL2 CIROZ CEBPB RBL1 GREB1 NUP210 IKZF2 MOB3B MID1IP1 PLEKHF1 ARRDC2 CX3CR1 TNRC6C ANGPT1 TXNDC16 TRIM32 SLC38A4 BARD1 PLEKHH3 APOLD1 SCN2B DCP1B UTP14C MASP1 PTER

Column: aging-11-101904-s002.xlsx-BL_O_vs_CON_O-All_differentially_expressed_genes
Caption: baseline to post-exercise, and for the overlap between contraction types can be found in **Table S1**
Genes (953): TANC1 NPIPB5 INPP5B CDK18 SGMS2 PWWP3B SRSF11 FAM78A CAST MYOF ZBTB9 TIMP1 TNC NREP COX10 PTBP3 VWF SRSF10 ABHD4 EIF2AK3 SLC37A1 SHROOM4 NAP1L5 RRP12 RNF125 CHST15 C1R KLHDC3 AAK1 HPS4 SRSF5 FLNC MAPK8IP3 WDR81 BMP1 FGD5 SLC35B4 CDNF GNAL SLC5A6 PPP1R27 TRIB1 VAMP5 SPARC PPP1R18 SRPRB DENND1B SIK2 NLN RRBP1 NEDD4 DDX55 TP53 PPIB PAIP2B GPSM2 S100A10 MYO1E ORAI2 LOC102724428 TANGO2 FMNL2 ASB18 GADD45A CNN1 MPP7 RELB ENDOD1 LMNA CA4 RND3 CHRNA1 NBPF10 COL18A1 MAP3K14 ATL3 ARHGEF12 LAMA4 SLC17A5 PLSCR4 PAMR1 MAFB SUCLA2 STOX2 MIA2 RBFOX2 TM9SF3 ALDH5A1 ATP5F1C UQCR10 FRMD8 STING1 FST NDUFS1 CNOT12 FAM110B CDIN1 MRPS35 NOTUM LGALS9 CCDC80 SOX13 STON2 CRIM1 CHRNA10 ACOT9 SCML1 C1RL WIPF3 PSD3 ALDH4A1 ECI1 COQ6 PTMS RETREG1 SYTL2 PTER KCNB1 NNMT JPH2 PER3 SLC15A4 ARSA PTBP1 SOCS7 PNPO HNRNPU UQCRC2 CES2 CD109 OSBPL8 DGLUCY LIMS1 GNG7 KCNN3 NFIL3 ASB8 SLC11A2 SLC25A11 PRXL2C ITGA1 DLD WASF2 SLC25A4 MYH9 SLC36A1 FBXO48 NRAS MYO1B USP46 MFSD12 NPIPB4 NTF4 ARHGDIA COL1A2 PPP1R13L KCNA7 MGME1 COL5A3 PHLDA1 ACTN4 SLC25A25 ATP5F1B GADD45G COL3A1 PPRC1 ANGPTL4 BOLA3 KLF12 BTAF1 PLEKHF1 ABRAXAS1 CD151 RIMKLB CYP26B1 PLA2G15 EMP3 ASB4 MLEC SERPINH1 VGLL3 PFKFB4 DSEL CAV1 MPC1 SPEN THY1 RPL3 ATP5MC1 SHE C17orf75 COQ5 PTCD2 CLCN6 ZNF629 NFAT5 HACD3 TESK2 PRKAG2 WBP1L USP31 ATP1B3 SBK1 SAT1 CD63 CSRP1 BAZ1A FLI1 ALDH6A1 MAST2 DCXR PLA2G12A AUTS2 CASQ2 MRPS28 FBXO9 PZP KLF15 SOX4 NOP58 TIAM2 MCAM ITIH4 PLAU CCN1 DHTKD1 LDB1 LAMC1 ATOH8 SLC41A1 WDR1 FANCM LGALSL TMEM87B DACH1 FRMD4A FLYWCH2 SMAD7 ZFP36 LAMA5 TRIM38 BCAT2 ABHD3 LRRC8B THRA KPNA1 SLC3A2 TMEM182 CMIP DCAF8L1 ADAMTS2 PHLDB2 DDX17 ETFDH CTXN3 LMAN2L CHD7 IGFBP2 ACP2 FABP4 SIRT3 KLHL33 CYP51A1 LDAF1 ADCY4 MAP2K6 NDUFA9 STK17A SLC29A2 YWHAQ HBEGF NNT CITED2 GOLGA8A CETN3 LUC7L3 MCCC1 S1PR3 PLPP1 MTMR3 RBPMS CHMP1B IL6R BCL3 GRAMD1B ABCA1 GAB1 ECH1 DAB2 ZNF274 GUCY1B1 HINT2 PPP1R16B ERO1A SLC66A1 HBA2 TEF SLC45A3 GALM SOCS6 LHFPL2 IFFO1 SGK1 SFPQ IKZF2 CEP85L DAPK3 AMPD3 NT5DC3 GATAD2A TSPAN15 TMED3 NBPF9 WDFY1 SORT1 CLEC2B AMDHD2 ABCC4 ROBO4 MFN2 COL5A2 TMEM165 EIF3K ELK3 DGCR6 NR4A3 MOB3B DNAJC12 BOLL CALD1 TINAGL1 MAOB CNOT9 CHCHD3 BAX ATP5PF EPHB1 TMEM184B PRAG1 MVP TEK CNKSR2 TRPM7 TYMP UCP3 GGT5 PANX1 SKIL JAZF1 CLSTN3 SLC38A3 SNN ART1 ARHGAP1 UGGT2 SH3BGRL3 GFM2 PRKCQ TMEM63B IFITM2 PREPL CEP85 RICTOR MTFR1L ACO2 SDC4 MYL6B ZNF608 CDS2 CPEB3 TRIM52 NABP1 FBLIM1 MNT CLIC1 TP63 PPP2R1B OSMR IL1R1 LENG8 MVB12B GATD3 CPT1A TSC22D1 MOSPD2 FOXO3B DOK7 DECR1 SYNE1 PIK3CB BTG2 PXMP2 TENT5C MYO15B MLX CD44 ANKRD2 SYNJ2 PER1 PDLIM1 IQGAP1 GATD1 FASN NFKBIA RBM38 TNFRSF1B SAMD8 ADIPOR2 ITPRIP EXOSC7 NRP1 RFLNB DIAPH1 ACTN1 SMYD1 PITX3 EXTL1 ACHE ACSL3 GJA1 MT1X PCNT UBR5 CPT2 FKBP5 TCN2 RET XPR1 CEBPG ANXA1 TFAP4 FSTL1 LPP TGFBR2 ADAM15 CCDC141 ACKR1 CNRIP1 PLEKHG2 PLCL2 ACTG2 HLF LRRN1 BEND5 SH3BP5 PHC2 KLHL40 VCAN BGN PECAM1 SAC3D1 CES3 CAPN15 LONRF3 CHRND MMP14 PLXND1 NANP NBPF14 ARVCF ENAM CREBZF CLCN7 ATP11B TAGLN2 SDHB PMF1 ASAP1 P3H1 CIC FAM91A1 IGFBP4 MSN MAFK GIMAP6 ABCA5 CPEB4 TST MTRES1 IL12RB2 PALMD ANKMY2 ANGPTL2 NSMCE4A EFR3B ZFAND5 TNFRSF12A SLC38A2 GLMP NDUFA5 SESN3 SLC14A1 LIMA1 NFATC3 COLGALT1 ZNF341 PDE4A PIEZO1 TGFB2 SLC43A1 PCOLCE UBALD2 LOXL4 PDK4 SLC7A1 ENO1 PMP22 DESI2 TIGD5 ITGA3 IL33 COL4A2 ANGPT2 CEBPB CYP1B1 CSF1 GPT2 ZC3H6 ADGRA3 TULP4 PAQR4 ARHGEF2 MAP3K8 CERK PDE8A RBM20 VCAM1 SLC12A2 SEC24A ECI2 PVR CDC14B SMC5 PPARGC1A DBP FLNB XIRP1 MRPS18B SIRAL2 CYFIP1 IFI16 NID2 IGFBP7 SH2B3 CORO1C EFEMP1 CPTP IFRD1 EMCN DDN FBXO10 LRIG3 MAP10 CFB FILIP1L TSC22D3 METTL1 VSIG10 LOC102724023 SLC39A10 ITSN2 PTGFR PARVA UCK2 PPARA GATAD1 PPTC7 TRAM2 RHBDF1 ECM1 PLP2 TMEM131 SPTAN1 FAM161B SGSM2 EEIG1 CLDN5 FXYD5 ARRDC2 NPIPB11 ZHX2 CCPG1 DGKD TEP1 SLC25A1 CDKL5 ITGB6 RCC2 KIAA1671 NRBP2 SOS1 SEC61A1 TMT1B SIX1 PLS3 ACADM AMER1 GPX3 TNFAIP3 MARK1 MYO5A COA7 NUDT19 TKT FECH SRXN1 CCDC88C IRF2BPL LUM STAT3 COL5A1 PTPN4 TLE1 ACAD8 ALKBH8 COL6A1 MYL2 UQCC1 PPARGC1B KSR1 MYC RAB11FIP3 BACH2 THOC6 STRIP2 SLC38A7 SDHA BCAR1 MDH1 COLGALT2 NBPF20 BMAL1 ACVR2B CYP4B1 RBM15 FADS3 FLNA GAK TMEM164 KLF13 SELENON WDR62 MYL12A DOT1L CACHD1 ARHGAP27 LYSMD1 ESCO1 IFITM3 EOGT RASL10B MRPS27 POR BZW1 DUSP28 AQP4 MDM2 CRY1 PXDN TOMM40L PLVAP FAM241A NDUFS2 CD276 NHERF2 CDCA7L TNFRSF14 PFKP VDAC3 FNDC3B TMEM245 CEP350 CREB3L2 LGR5 ANKRD50 NR3C2 GABARAPL1 STAB1 MAP3K2 HMCN1 ESYT1 KIF13B LRRC30 TPM4 PTGR3 TRAF5 DYNLT1 MID1IP1 TMEM140 C12orf75 NAV2 ALDH1A1 KLF9 VAMP1 CDK6 PRDX2 EGR1 NBPF19 TSPAN13 KLHL29 NR1D1 DNAJA4 USP28 FNIP2 RUFY3 TOB2 HSD3B7 AP5Z1 UBE2J1 SRSF6 PRNP LRP1B LOXL2 GNG11 RGS3 OGT CPOX C3 ALPK3 MEGF9 ZNF511 EPB41L3 C1S POLE CHRD ADSS2 RASL12 NDUFB3 SGSH ZNF462 ASAH1 UQCC5 RRAD KLHL34 MCTP1 DCPH1 ACSS1 PITX2 ATP5F1A FTL ETV5 ARMCX4 SLC25A5 NCOA7 LDHB BDH1 TNFRSF10B KDR CBL ID1 RBL1 PLOD3 MECOM ELN MAP6D1 AGAP6 ACTA2 COL4A3 LOX GPD1L NDUFB10 TMEM214 CEP170B ARHGAP18 ANXA2 RHOBTB2 DCLK1 TAF1D GIMAP8 SESN1 FLRT3 TRIM25 NEURL1B SIK1 TMSB4X ATP1A1 GRAMD4 ARID5A ALPK2 PPP1R1C CIART FZD6 HMOX1 ATP13A3 NDUFC1 CD68 MCF2L2 DLGAP4 TXLNA ZMIZ1 HPS3 EBF2 HCFC1R1 SPSB1 APLNR ABHD2 PCSK7 MAPDA CSTF2T RCSD1 A2M CTTN KIFC3 ARHGAP17 PI4K2B ERBIN NPHP1 CSPG4 LGALS3 MYO10 TM4SF1 DUSP7 CBFB IFT27 NAB2 ASB5 UAP1L1 AFAP1 PPIA SNED1 NDUFS8 TM4SF18 SLITRK4 SIK3 ENAH FUBP1 RAB15 NBPF26 ETS2 ANKRD28 RFX3 CCDC14 CDC37L1 SH3PXD2B DPF3 UBB FLCN PDP1 KIF9 NR1D2 ARMCX1 MAP2K3 ADAMTS10 NDUFS4 TMEM120A MZF1 ESYT2 RRS1 THNSL1 CAPZA1 LIMS3 CNEP1R1 WSB1 EHD2 PTPRG COBLL1 BBC3 NIPSNAP2 KCNQ4 SPOP ARG2 ATP13A1 ING2 PLXNB2 C3orf18 NBPF8 CD248 EDARADD CPNE8 ZNF710 DYNLL2 MSTN RALGAPA1 PDE7B CLIC4 TFEB PLCE1 RARA PPP2R5A CNST TMEM204 CEBPD SRPX CALHM5 HECTD2 ATP2B1 NDUFA10 MYOZ3 EML3 CDKN1A SEMA6B STX3 COL1A1 COL4A1 PKP4 TMEM176A STOM MAST4 FOXO3 CHD2 TENM3 PDE4D FITM1 INF2 DIXDC1 NPIPB3 RUBCN MGAT3 SLC7A6 LRATD2 DDX5 TMEM150A SGPL1 CDH5 ABR ANKRD1 RUNX1 RHOU SREK1 CLCN5 DGKZ VASH1 ZNF385A MAFF EXOC6 NFKB2 PPDPFL ACCS PLEKHO1 ANGPT1 DUSP8 PLTP IMMT TCAP SPTSSA NDUFS7 TMEM43 ZMYND8 PRCP ANK1 ETFB RHEB PCBD2 ADGRL4 PDCD4 NCS1 RCC1L SPAG9 VGLL2 SDCBP ECSCR TMSB10 PHYKPL

Column: aging-11-101904-s002.xlsx-BL_O_vs_CON_O-Up-regulated_genes
Caption: baseline to post-exercise, and for the overlap between contraction types can be found in **Table S1**
Genes (638): SH3BP5 TMSB4X PPIA TYMP ABCC4 PPARGC1B NBPF10 TIAM2 CCDC88C CHRD VASH1 ATP1A1 SAMD8 CAST PLOD3 TFAP4 ZNF608 PRAG1 MAFF WIPF3 HSD3B7 SLC25A5 FRMD4A SOCS7 ANKRD50 PDE4D DGKD POLE ENO1 OSMR LIMA1 TNFRSF10B ZMIZ1 TEP1 TMEM63B NRAS PLS3 SREK1 SYNE1 SNN SLC7A6 TM4SF1 RFX3 HNRNPU FNIP2 TSPAN13 GADD45A PLA2G15 NBPF26 DDN IRF2BPL WSB1 SOX4 FLI1 CNKSR2 GJA1 ASB5 CERK PLEKHO1 CLCN7 CHRNA1 ETS2 BMP1 CLIC4 RRP12 TM4SF18 TRAF5 DOK7 WDFY1 SELENON NCS1 PRNP FUBP1 ADAM15 NBPF20 PKP4 VCAM1 MAP3K2 ARMCX1 PLEKHG2 LRATD2 CCDC80 PTBP1 TXLNA CREBZF ANGPTL2 CNOT12 ATP2B1 ANKRD1 TMED3 TMEM165 AUTS2 RNF125 NBPF14 TNFAIP3 ACKR1 RETREG1 MAST4 DDX17 IFFO1 COLGALT1 GIMAP6 NNMT SGSH RRAD SORT1 EHD2 ELN PPP2R1B NAB2 TNFRSF1B STAT3 SDC4 JAZF1 TANC1 THY1 PSD3 VGLL3 GNG11 PAMR1 DUSP8 CDK6 RPL3 ARMCX4 ACTN1 TNC KCNN3 ARID5A CYP26B1 PREPL ALPK3 TGFB2 THOC6 AFAP1 LOC102724428 USP31 PLVAP ITGA1 INF2 RBM15 GPSM2 TP63 ATP13A1 COL5A3 TRIM52 LUC7L3 DGKZ MAPK8IP3 PPRC1 UCK2 SLC38A7 EIF2AK3 ACOT9 EDARADD BGN SH3PXD2B ESYT1 TMSB10 BCL3 MDM2 A2M UBR5 ADCY4 PFKP LOX TRPM7 CD276 PPP1R18 PTMS GPX3 GIMAP8 CD109 PIK3CB CLDN5 FLNC PVR ZNF462 CDKL5 NEURL1B PRXL2C VWF CAPZA1 PIEZO1 LAMC1 CES2 FABP4 VCAN FASN SH2B3 EML3 TGFBR2 POR COL4A2 ABHD2 STK17A STAB1 PLP2 S100A10 ANGPT2 MMP14 PHLDB2 TMEM87B RHOBTB2 TRIM38 NT5DC3 BTAF1 TNFRSF12A CALD1 IGFBP4 DDX55 MYO1B CHD7 NCOA7 CPEB4 ADAMTS2 CLCN6 CHRND CNOT9 TRIM25 BACH2 SHROOM4 ITSN2 COL4A3 CAV1 KIFC3 SGK1 FXYD5 NBPF19 PCSK7 C1RL PI4K2B ITGA3 ACTG2 HPS3 PTGFR MFSD12 COL18A1 TNFRSF14 ARSA CYP51A1 TANGO2 CHST15 AP5Z1 SLC11A2 RAB15 RUBCN NABP1 KLHL40 PCOLCE PTPRG MYO15B BAX EOGT SRSF5 CIC LUM CYFIP1 SHE BZW1 SERPINH1 CFB MCF2L2 RRS1 CNN1 CYP1B1 SRSF11 DSEL ATP13A3 ELK3 ANKRD28 SIK3 WDR81 CRIM1 CD151 ASAP1 MVP LOXL2 EEIG1 NOP58 STOX2 EMCN SESN3 ARVCF FLNA TAF1D NANP RIMKLB ABHD3 SEC61A1 CES3 RUNX1 FZD6 PDE7B ARHGEF12 MAP3K14 DLGAP4 CDKN1A HMOX1 YWHAQ SEMA6B ENDOD1 ZNF629 C3 PALMD RUFY3 CRY1 HBEGF ESYT2 COBLL1 COL1A2 ZHX2 LIMS1 RCC2 ORAI2 PECAM1 LRIG3 IGFBP7 KIF13B FRMD8 CPT1A RFLNB SIK1 SLC35B4 CSF1 NFKB2 TIGD5 MGAT3 HACD3 ARHGAP1 AAK1 ACTN4 GGT5 ADSS2 TIMP1 PLSCR4 COL1A1 PCNT MOSPD2 BMAL1 MARK1 BAZ1A ADGRL4 ARHGDIA LIMS3 DIAPH1 RELB TMEM176A CLSTN3 HPS4 ZNF274 FAM91A1 CEP170B COL6A1 FNDC3B IFITM2 NSMCE4A IGFBP2 PMP22 MECOM SYNJ2 ZNF385A PLXNB2 TSPAN15 FADS3 TM9SF3 DACH1 EPB41L3 MAP10 NBPF8 SFPQ ECM1 SGMS2 PXDN ETV5 CHMP1B CDC14B PPP2R5A AGAP6 SAT1 MAFK CORO1C ECSCR CSRP1 SLC7A1 NR4A3 IL6R SEC24A FAM110B PDCD4 GUCY1B1 UAP1L1 NID2 RND3 XIRP1 OSBPL8 ABCA5 PANX1 PPTC7 FSTL1 ERO1A DNAJA4 COL5A2 IL1R1 BCAR1 CDS2 PPIB RHBDF1 CCPG1 SYTL2 C1R KIAA1671 TAGLN2 ATP1B3 INPP5B CSPG4 SPEN SRPX TINAGL1 GLMP KIF9 PTBP3 CLEC2B RALGAPA1 RBPMS NRP1 LPP PLAU STRIP2 ACTA2 SRPRB CTTN SPAG9 SLC36A1 GAK ARHGEF2 LAMA4 SH3BGRL3 NPIPB5 LOXL4 CHD2 ZBTB9 ABCA1 LENG8 RHEB ADAMTS10 S1PR3 PLPP1 NFIL3 OGT MYO10 GRAMD4 MCTP1 PHC2 STX3 PRCP NPIPB3 RBFOX2 FAM241A STOM SLC37A1 NBPF9 MYH9 BBC3 DCLK1 COL5A1 PLXND1 CD248 SMC5 C1S RARA ACSL3 PLTP PPP1R27 TRAM2 EGR1 GABARAPL1 ABRAXAS1 NAP1L5 METTL1 CLCN5 SRSF6 CCN1 TMEM214 TMEM184B KSR1 TMEM140 IQGAP1 ITPRIP EMP3 HECTD2 MYO5A PPP1R13L CMIP TMT1B RRBP1 KPNA1 KLHL29 AMPD3 CDC37L1 GATD1 PRKAG2 FLNB CLIC1 PHYKPL SPTSSA UCP3 FLCN SLC39A10 SIRAL2 ABHD4 ITIH4 DOT1L VGLL2 CD44 VAMP1 LAMA5 ATOH8 SDCBP LHFPL2 COA7 PLCE1 CD68 MSN SLC15A4 SLC5A6 CBL AMDHD2 NPIPB4 KLHL34 IFRD1 USP28 EBF2 FGD5 SLC66A1 ZFAND5 NRBP2 ATP11B MZF1 FBLIM1 MAP3K8 TP53 PDE8A CACHD1 ROBO4 GOLGA8A RBM20 RICTOR SRSF10 ATL3 UBE2J1 ANXA1 CDH5 MYC WASF2 RAB11FIP3 LRRC30 MAP2K3 SOCS6 SLC25A1 ASAH1 ESCO1 TULP4 MYOF GATAD2A CCDC14 LRRC8B MYO1E SNED1 NFAT5 WDR1 STING1 PDK4 SGSM2 FST LONRF3 ENAH CREB3L2 TCN2 GATAD1 CITED2 ARHGAP17 XPR1 TKT SCML1 GRAMD1B DYNLT1 CBFB MNT SPTAN1 ARHGAP27 COL4A1 ACCS NEDD4 ACP2 P3H1 LMNA PPARGC1A COL3A1 IL33 KDR TEK DDX5 FMNL2 APLNR ANXA2 DAPK3 PHLDA1 MCAM HMCN1 UGGT2 CAPN15 SLC3A2 CNRIP1 IFI16 IL12RB2 PPP1R16B LGALS9 NPIPB11 PZP KCNQ4 FTL EFEMP1 SPARC CALHM5 MAST2 PARVA ANGPTL4 TMEM43 LGALS3 CD63 FBXO10 TPM4 CPNE8 SRXN1 DAB2 IFITM3 SLC17A5 SIK2

Column: aging-11-101904-s002.xlsx-BL_O_vs_CON_O-Down-regulated_genes
Caption: baseline to post-exercise, and for the overlap between contraction types can be found in **Table S1**
Genes (315): MT1X DNAJC12 LDHB SESN1 THNSL1 NDUFS2 ALPK2 STON2 HBA2 PRDX2 PPDPFL SPSB1 NDUFA5 GPT2 PDE4A EXOC6 FILIP1L TENT5C PPARA DECR1 SLC25A25 ALDH1A1 MGME1 MLEC ARHGAP18 C12orf75 MVB12B RASL12 MRPS18B COQ5 TMEM245 IMMT FKBP5 EFR3B NR3C2 TMEM131 DENND1B EIF3K MCCC1 CA4 GNG7 PTCD2 BOLA3 MYOZ3 EXOSC7 RHOU KLF12 NR1D2 NDUFB3 UQCC5 ADGRA3 TSC22D1 ACO2 SLC43A1 ADIPOR2 ATP5F1B CDNF USP46 GNAL NDUFA10 NFKBIA COLGALT2 LRRN1 UBB NTF4 KLHL33 MAPDA MOB3B UQCR10 SLITRK4 KLF9 PITX3 SDHB ATP5F1C CHRNA10 BEND5 MAFB MTFR1L FLRT3 SLC12A2 CDCA7L UQCRC2 MLX CCDC141 DLD PTER FANCM ANKRD2 SIX1 NDUFB10 MYL12A EPHB1 MYL2 CETN3 PFKFB4 NDUFS8 ETFB PMF1 DIXDC1 SAC3D1 SLC25A11 SOX13 CDK18 NLN SIRT3 ID1 CSTF2T ECI1 ACSS1 TSC22D3 FBXO9 CTXN3 MAOB ERBIN ECI2 UBALD2 PER3 DHTKD1 SMAD7 DCPH1 C17orf75 ART1 RASL10B MID1IP1 SLC45A3 ATP5PF BDH1 TST TENM3 FBXO48 CEP350 SKIL LRP1B ZNF710 KLHDC3 NOTUM SLC38A3 PPP1R1C DGCR6 JPH2 DCAF8L1 DBP ALKBH8 LGR5 ABR SPOP PLEKHF1 PLA2G12A KCNB1 SDHA MPC1 HLF CHCHD3 VDAC3 HCFC1R1 BTG2 GATD3 RCC1L SLC14A1 DUSP28 TMEM164 MPP7 GADD45G CEP85L GFM2 GPD1L PAIP2B ARG2 EXTL1 FITM1 ITGB6 CEBPD CEBPB NPHP1 VAMP5 FOXO3B ANKMY2 KLF13 TOMM40L TMEM182 CNEP1R1 NDUFA9 TEF ACADM PDP1 RBL1 SUCLA2 ALDH6A1 HINT2 DPF3 PITX2 ASB8 MTRES1 ACAD8 LDB1 ALDH4A1 NREP TCAP NUDT19 AQP4 MRPS35 MFN2 CASQ2 NHERF2 PLCL2 CPEB3 RBM38 SLC25A4 PAQR4 WBP1L FAM161B ARRDC2 LMAN2L LYSMD1 NDUFS4 MYL6B CPTP PER1 CEP85 SOS1 DESI2 LOC102724023 WDR62 TMEM204 PTPN4 NR1D1 ACHE LDAF1 FAM78A SGPL1 CIART TESK2 PRKCQ NDUFC1 MTMR3 IKZF2 NNT PNPO MRPS27 GAB1 ACVR2B ATP5F1A MAP2K6 COX10 RET TFEB ASB18 ATP5MC1 MIA2 ENAM GALM NIPSNAP2 AMER1 ZNF511 VSIG10 MEGF9 ECH1 COQ6 TMEM150A C3orf18 NFATC3 TMEM120A PXMP2 TOB2 TRIB1 MAP6D1 SMYD1 CEBPG MRPS28 ANGPT1 ZMYND8 FECH THRA ALDH5A1 ZFP36 DYNLL2 DUSP7 NDUFS1 SLC29A2 BOLL TLE1 MDH1 SLC38A2 ZC3H6 CYP4B1 ASB4 CPT2 FLYWCH2 IFT27 PCBD2 CNST KCNA7 FOXO3 MSTN CPOX PDLIM1 KLF15 RCSD1 DCXR NDUFS7 DGLUCY PTGR3 ING2 ETFDH BCAT2 SBK1 SLC41A1 NAV2 UQCC1 CDIN1 LGALSL ANK1 RGS3 ZNF341 PWWP3B

Column: aging-11-101904-s002.xlsx-BL_O_vs_ECC_O-All_differentially_expressed_genes
Caption: baseline to post-exercise, and for the overlap between contraction types can be found in **Table S1**
Genes (884): TIMP1 PITX2 FASTKD1 NUDT4 MAP6D1 ACSS3 MIB1 PHC2 SOCS7 KPNA1 GUCY1B1 WDFY1 NFIL3 NRP1 DDX3Y ARHGAP18 CSNK1A1 ADM MSN GBP2 ZFP36L1 METTL1 ART1 KLF5 CSRP3 MUSTN1 POPDC2 RCL1 COL5A3 NNMT ARHGEF12 FUS CD44 CNEP1R1 ZMYND8 ICAM1 SLC4A7 MYLK2 USP12 ARMCX1 PFKFB4 HNRNPAB FRMD8 DLG5 MAST2 DDX5 NMT2 BBS5 DUSP7 THEM6 LARP4 CCN1 XIRP2 IQGAP1 PAQR9 PHLDA1 ANO8 AMPD3 ZNF507 DSEL RALGAPA1 TKT LRRC14B RIMKLB RAP1B PDK4 TBL2 ZNRF3 SFPQ SLC25A25 LRRC32 RASSF8 ST3GAL6 S1PR3 TMEM187 BHLHE41 COA7 SH3RF1 FBXO10 BZW1 EIF2AK3 SMURF2 SLC29A2 KDR PRPH2 RASAL2 WIPF3 SLC9A1 FBXO3 MYC ATP2B1 DYNLT1 AAK1 HOXA11 FAM177A1 FOXO3B RUNX1 EXD2 ZDBF2 CDR2 EPHB1 IL18 PAICS PRR12 ACTN2 ETV5 CDC37L1 AKAP1 ATF1 ITIH4 TPCN1 OSBPL9 OSGEPL1 DIMT1 AFF4 SOX4 RRP12 SPRED1 FANCE SLC66A1 MAPRE1 PRKCQ ERMP1 CPED1 SLC45A3 TP63 ADAMTS1 QKI NFAT5 LOXL2 SCML1 NFKB2 DUSP10 DLC1 ACTR3B SGK1 PPP2R1B ABHD2 ENAH AKIRIN2 ASB5 TSC22D2 SLC22A5 NOP2 RNF150 SLF2 HSPA5 RCAN1 FAM220A FLNC TIMCC DDX21 BCAR1 FRMD3 ARRDC4 CRYAB ASAP1 STOM ROBO4 PLEKHG2 TNFRSF10B COL4A2 CNST WBP1L NR4A3 METRNL ZFC3H1 PICALM SLC36A1 DDX3X SHB IFI16 TCF15 CDK4 NAB1 HSPB7 SPRY4 ZNF207 ATG14 ACTN1 CCNL1 NRAP ACHE SRXN1 DBP NCAM1 THOC6 POU2F1 MYL12A USP46 NAA25 MYOG SCD EEIG1 GPSM2 NDRG3 WSCD1 CEBPB NEO1 BAZ1A PDE4D EGLN1 ARHGAP17 SEMA6B PLCXD1 SRSF8 ABCE1 RUSC2 DHX33 UGCG PKIG KLF11 NSMCE4A DUSP16 CTNNAL1 ATP11B NUDT19 RGPD3 KLHL34 PITX1 PUM3 ZNF146 MVB12B LMTK2 COLQ AMD1 CHRNA10 CDNF NCEH1 CRIM1 TENT5C NPIPB5 TUBA1C UGGT1 CDKN1A TFEB TEF SLC38A3 TP53 EVA1B ESRRG CDK17 C11orf96 NFKBIA SIK1 TXLNG IGFBP2 LONRF3 SMOC1 SMC5 COBLL1 BCL3 TRIM7 H2BC21 FNIP1 PLEKHF1 ACVR2B EGR1 RELT SRPK2 LDB1 VPS37A UBA2 HSPB8 ACOT9 THNSL1 FKBP5 APBA1 COQ10B IL15RA WDR1 ANGPTL2 CEP170B RASSF5 SIK2 RMI1 TRAFD1 PTER SLC12A2 LIMS1 ZNF532 OSGIN1 KY SPEN CLEC2B APBB2 SIX1 MDM2 SLC3A2 PPAT VASN IER3 MT1X ANGPT1 IRF2BPL FNIP2 RGPD5 ANKRD13A ENDOD1 ABR HLF KLF6 ERO1A FMNL2 SLC30A7 ITGAV PPARGC1A GALM MIA2 OGT SRSF10 VSIG10 PDP1 PITX3 NANP RBL1 FHL2 MAPRE2 ING2 ERO1B LITAF CITED2 RNF13 SCN3B OSBPL11 MIEF2 DENND1B SLC7A1 COL4A1 AMOTL1 GNG12 TMEM63B ARHGEF15 ARHGEF2 BMAL1 CYFIP1 PLEKHO2 GJA1 CA4 STX3 ITPKB IQSEC1 PAK1IP1 VEGFA RELB PPP2CA HSPB1 DHX15 MOB3B TNC KCNA7 YWHAQ MLEC FLNB GADD45A CHST15 PELI3 ASB14 DAPK3 PRKG1 NPNT XIRP1 HHATL HDAC9 KLF15 AQP4 KIAA1217 ARVCF ZNF462 TGIF1 TMEM263 STARD13 MSTN BLOC1S6 PTGER4 TMEM168 DOT1L CHSY1 MAT2A PCGF5 POLR1C PPP2CB PPP2R5A FUBP1 IFNGR1 CSRNP1 SLC17A5 ADGRL4 PPP1R27 IFRD1 EXTL1 HSPA12A LRRC8B NUP188 IFITM3 GAREM1 PLOD2 ZNF529 FILIP1 MAPK1IP1L NREP TM4SF1 THBD ZNF608 MYO1E SCN2B SAT1 SORT1 EIF4G2 DNTTIP2 PXMP4 LGALSL ARPP19 LPP PLEKHA1 FLRT2 RBM38 BYSL DIXDC1 AEN DUSP8 NATD1 CSRNP2 PLAU ASB4 UGDH TNFRSF12A RRAS2 KLHL33 CPTP TET3 NPIPB11 RANBP2 ETS2 SEC61A1 CEP85 SDC4 MXD1 CAMSAP2 WDR3 ARL5B YES1 FYTTD1 MARS2 ALPK3 CYP1B1 CNOT9 ZBTB20 SLCO5A1 ENPP5 FST DIAPH1 ANKRD1 SLC7A8 WDR43 CORO1C OSBPL7 HSPA1L UCK2 WDR62 SAMD4A ATP2B4 BACH2 FNDC3B FEM1B TBX3 FASN RAB21 RPUSD1 USP54 SPPL2A SPTSSA LIG4 ACTC1 STON2 IQCK NRG4 ABCB4 KLHL38 BCL9 ARID5A RELL1 DDX17 PVR ZBED5 RND3 GNL3 BCL2L11 KBTBD13 MYO10 KLF13 USP28 SLC25A5 FZD7 H6PD AR NPIPB3 RNF34 LMCD1 TP53INP2 TBC1D15 IL6R JAG1 JDP2 CSF1 SGMS2 LYPLAL1 PI4KB ZNF74 DGKD ANGPT2 URGCP HOMER2 TOP1 IL1R1 STARD8 TSPAN15 CLCN5 CHD1 SKIL CHD2 PNO1 TESK2 GADD45B UBR5 DNAJB5 NT5C2 LPCAT3 SH2B3 TEK NOCT BCL2 ZBTB21 SRSF5 RAB15 TOMM40L HNRNPH1 RNF149 SERTAD1 RNF146 ATP13A3 RICTOR PAK2 ZDHHC17 TYMP PDGFB SEMA6D ELOVL5 CTR9 RBM15 ACSL3 RRS1 ASB10 MTERF2 NPIPB4 LGR5 CPEB4 RCSD1 TNFRSF1B EAF1 MACO1 SLC27A1 CNN1 ANXA2 PLPP7 ZNF774 CIART UBR7 POMGNT2 SLC2A4 CD68 GOLIM4 ANKRD37 PPRC1 PPP1R18 UTP25 PES1 SIRT1 CIROZ TRIM55 NEDD4 LYAR STEAP3 ZNF326 DNAJA1 ARID5B SLMAP JAK2 BAG3 PPP1R16B NOP16 ZMIZ1 SMAD1 C2orf69 SNN GCLM SRSF7 OTUD1 RNF38 AKAP19 NKRF ERRFI1 JUND SUSD6 TP53BP2 ELN GAB1 ITGB6 ZBTB43 SUN2 DYNLT3 PALMD DNMBP AFAP1L1 AMIGO1 SUFU KLF9 CNKSR2 CRY1 PPARGC1B MGAT3 TANC1 RNF115 RCC2 RHEB GATAD2A STK17B SYNJ2 IKZF2 ATF3 POLR2A CTXN3 SPAG9 SEC14L5 PAQR4 OSBPL8 IPMK URB2 MPP7 MYH9 STRN SDCBP GTPBP4 XPR1 FAM78A FAM110B DDAH1 AUTS2 SBK1 ANXA3 KDM5B BTG1 CCSER2 DYRK1A G2E3 TSNAX PTPN1 PDE12 FHL3 TOB2 REXO4 IRS2 OAF SMG1 ELF1 CD248 MAP3K14 AMER1 ZNF516 RARA TRAF1 ZFAND5 PXDN FBXW7 KCNQ4 RASL12 WEE1 RUBCN ITPRIP WARS1 SGPL1 PER1 TLE4 CYLD SLC39A10 SMARCAL1 CREB5 NT5DC3 POLR1F JUNB ABCA5 GRWD1 LIPE RBPMS PER3 RIPOR2 ARHGEF37 ZC3H12A UBE2J1 DUSP14 GPRC5C GSDME MFGE8 ZDHHC18 PFN2 CES3 TLE1 NSF SOS1 CNOT12 PRNP PCYOX1 PLCL2 CLIC4 BACH1 MIDN MAP4K3 HEYL KLHL29 TPM4 LPGAT1 AZIN1 ANK1 CACNG1 NPHP1 FGFR1 PNPLA8 SELENOI VGLL2 KPNA2 ABI1 EGLN3 CERS6 TMEM164 PRAG1 ARMCX4 UPP1 NOP58 FOS CEMIP2 HOOK3 ATP1A1 LAMC1 NOB1 BMP2K SEH1L GRAMD2B MYF6 CLIP1 RBM12 TRPM7 NEXN PANX1 PXDC1 ZYX EDARADD TNFAIP3 THBS1 PHLDB2 CACHD1 KIF21A RSPO3 MCF2L2 PTPN3 IDI1 CD58 MAP3K9 PRDM2 ANKRD17 MAP2K3 PITPNB SIK3 ACKR1 CHST3 MAST4 KIAA1671 ZNF274 FABP4 SEC24A HSPA1A GSK3B STARD7 FOXO3 HMOX1 LRATD2 PIM1 P4HA1 ABCC1 GABARAPL1 PHLPP2 TRMT11 ITSN2 NFATC3 STX12 FAM13A HSPA1B RFLNB LGI1 PSMD12 PREPL SOCS6 PPM1B POLR1A PPTC7 SGCG PAGR1 NAA15 LOC102724428 OSMR TRIM38 RBM20 NR3C2 RRAD ABRA PDE4A NUDT4B HBEGF ARG2 SYNPO2 EOGT STK17A DTNBP1 ZNF385B PDCD11 TSC22D1 BMPR1A GABPB1 RNF103 CSPG4 TFPI JMJD1C PLEKHO1 TNPO1 NKX3-1 PRKAG2 MAFK MAFF EWSR1 TMEM38B GNAL KLHL40 BMP6 DNAJA4 HNRNPU TRA2B HEY1 E2F3 DUSP6 SRSF6 OTUD7B PDZRN3 THRA PLK2 CEP85L CENPN NIFK FADS3 MTRES1 PTBP3 RNFT1 DNAJB4 C14orf132 KIFC3 AMPD2 SORBS1 TJP1 TSC22D3 ALDH1A3 SATB2 SESN1 PLPP1 NR1D2 ABHD3 EIF4E TMED5 ARHGAP23 CMIP CHAD TMEM131 ZNF697 IL12RB2 TGFB2 NID2 CPT1A

Column: aging-11-101904-s002.xlsx-BL_O_vs_ECC_O-Up-regulated_genes
Caption: baseline to post-exercise, and for the overlap between contraction types can be found in **Table S1**
Genes (693): RNF103 JMJD1C LIG4 NRP1 HEYL ETV5 IL15RA ABCE1 FMNL2 FLRT2 FRMD3 SPPL2A MAPRE1 KLHL34 BCL3 RCC2 ALDH1A3 EGR1 PFN2 RND3 AFF4 NAA15 SIK2 HSPA5 PLEKHO2 DAPK3 CPEB4 JUNB RALGAPA1 NATD1 RRAD ZFAND5 CRY1 TYMP SLC36A1 SIK1 FNIP2 STOM MFGE8 SPRY4 RNF34 MAFK NOP58 EWSR1 ZMIZ1 MAST2 PAK1IP1 CMIP MYO1E PRKAG2 DUSP6 PAICS LRRC8B TMEM168 ARHGAP23 FILIP1 RGPD5 NCEH1 IPMK ATP1A1 SLC39A10 ZDHHC18 THOC6 DHX15 MUSTN1 TXLNG DNMBP SDCBP ACTN2 MSN SUSD6 NPIPB5 MAT2A RAB15 ZNF774 TFPI PNPLA8 DLC1 ENAH EOGT ANXA3 BMP2K ZNF146 RUBCN RRS1 SLC66A1 RUNX1 COLQ ATP2B4 ZNF608 SOX4 DUSP16 RIMKLB TRA2B DUSP14 BZW1 NAA25 STX12 HSPA1L CAMSAP2 SRPK2 ETS2 ST3GAL6 UBA2 TRIM38 MYL12A PRDM2 KIAA1217 MAP2K3 FEM1B ZNF529 DSEL KLHL40 ELN OGT HOMER2 KIF21A ARPP19 HEY1 SCML1 BACH2 ERO1A SEMA6D DNAJB5 GAREM1 BCL9 PRKG1 PXDN SRSF6 PITPNB EAF1 DNAJA4 DIMT1 IRS2 DNAJA1 PPARGC1B URB2 MAP3K14 EIF2AK3 ACSS3 GSK3B TBC1D15 FOS CHST15 URGCP PLOD2 DYNLT3 ANKRD1 CPED1 SPTSSA STK17A ZNRF3 UGCG ROBO4 DDX17 LMTK2 RAB21 WDR1 RNF146 RGPD3 ABI1 HSPB1 NT5C2 CRYAB CHSY1 MAP3K9 FHL2 BYSL AMOTL1 IL1R1 ASAP1 TKT METTL1 MYC PKIG POLR1C CNN1 CPT1A LRRC32 ARID5A NOCT RBM20 SRSF7 ELF1 FAM13A PI4KB ITIH4 TGFB2 FLNB POU2F1 PHLPP2 THBD CDC37L1 NNMT PHLDA1 LYAR SLC17A5 OTUD7B RNFT1 SATB2 HSPA12A UPP1 SUN2 BTG1 TNPO1 TSNAX PPAT GBP2 TNFAIP3 MAPRE2 POLR1F PREPL IER3 SIK3 CNOT12 DIAPH1 PPTC7 RRP12 KLHL29 NPIPB11 EDARADD WDFY1 PDE12 LPCAT3 STRN GABPB1 FST C11orf96 KPNA1 LIMS1 RICTOR CLEC2B BAZ1A CERS6 DNTTIP2 NRAP PRNP LMCD1 NOP2 ELOVL5 CCNL1 COL4A1 COA7 HOOK3 APBB2 AMD1 NPNT FABP4 VEGFA ITPKB ABHD3 RASSF8 PHC2 ATF1 PES1 BAG3 BMPR1A ZBTB21 ACTC1 TRAFD1 TBX3 RASSF5 RCL1 ERRFI1 PVR CORO1C NKRF SH2B3 MTERF2 OSBPL9 JUND SDC4 ABCB4 SERTAD1 FUBP1 HSPA1A ACTN1 CD44 PPP2CB SRSF5 RNF149 IFRD1 IFNGR1 ACKR1 IRF2BPL BCAR1 DYRK1A RELB SFPQ HNRNPH1 LPGAT1 SLC4A7 RBM12 FYTTD1 TIMP1 MAPK1IP1L EGLN3 TMEM63B TUBA1C POLR1A POLR2A ARHGEF12 PLAU ABRA FAM177A1 CTR9 MYOG ZNF385B SMAD1 PRAG1 NEXN NUDT4B NOP16 CSRNP1 DNAJB4 LOXL2 COQ10B BMAL1 MYH9 ARHGEF2 MIB1 THBS1 TM4SF1 HNRNPAB RASAL2 ADGRL4 LONRF3 UTP25 IL6R BACH1 SMURF2 SLMAP SOCS6 MAFF ZNF326 WDR3 FASN IFI16 PUM3 ZC3H12A DOT1L SPEN ZFC3H1 ARHGEF15 CRIM1 PPRC1 RELT GPSM2 PPP2R1B PICALM ACTR3B COL5A3 OAF LOC102724428 TSC22D2 ARRDC4 BMP6 SCD RNF38 PSMD12 SGMS2 PLK2 CENPN DYNLT1 PANX1 FADS3 ESRRG AMPD3 AUTS2 STK17B TP53 RIPOR2 ZNF274 FNDC3B CD248 KLF5 ZNF507 CSNK1A1 RNF115 SH3RF1 ANXA2 TRMT11 METRNL SMC5 ADAMTS1 ACOT9 ZBED5 TNFRSF1B RARA NUDT4 YES1 RUSC2 LPP ZNF462 SRSF8 KIAA1671 ANGPTL2 TMED5 SPRED1 USP54 CLIP1 SNN CYFIP1 NAB1 DLG5 PLEKHA1 CCSER2 DHX33 CDKN1A MYF6 TMEM38B GNL3 SLCO5A1 MYO10 PPP2R5A CNKSR2 BCL2L11 TPM4 ANKRD13A PPP1R16B CEP170B PDCD11 NOB1 RHEB PTPN1 CSPG4 PXDC1 TP53INP2 RCAN1 HSPB7 YWHAQ BLOC1S6 H2BC21 GRWD1 NKX3-1 NPIPB3 ITGAV G2E3 MCF2L2 E2F3 PIM1 IFITM3 PLEKHG2 TGIF1 ZNF532 CHST3 ACSL3 SLC22A5 MARS2 ARHGAP17 FUS XIRP2 MDM2 JAG1 CDR2 RRAS2 MAP4K3 SLC7A1 DDX3Y SEC61A1 GJA1 FGFR1 XPR1 PTBP3 LIPE TRPM7 NPIPB4 LYPLAL1 CDK4 ABHD2 C14orf132 TNFRSF10B ATP2B1 TLE4 PITX1 EEIG1 USP28 WIPF3 ATP13A3 SLC30A7 SHB S1PR3 HSPB8 TJP1 ZNF207 NFAT5 ZBTB43 TEK FNIP1 NIFK SYNJ2 LRATD2 C2orf69 LITAF GABARAPL1 ABCA5 PPP1R18 TRIM55 RSPO3 ZNF697 ZBTB20 CHD2 AMPD2 SYNPO2 ANKRD37 SGK1 GADD45A CREB5 RANBP2 ANKRD17 RBM15 DUSP10 CHD1 AAK1 NFKB2 CYLD EVA1B HSPA1B CYP1B1 TBL2 MXD1 TSPAN15 PPP1R27 ALPK3 DDAH1 CD58 SEMA6B PAK2 ZDHHC17 VASN JAK2 LAMC1 CEMIP2 IQGAP1 PPM1B RBPMS ITPRIP PCGF5 QKI TP53BP2 LARP4 PDE4D PLPP1 RELL1 NT5DC3 GRAMD2B TRAF1 SOCS7 GSDME FBXO10 CSRP3 COL4A2 TANC1 NR4A3 DDX3X CLIC4 EIF4E UBR5 KPNA2 ATG14 EIF4G2 ARL5B GCLM PLEKHO1 ASB5 MGAT3 CSRNP2 USP12 VPS37A PPARGC1A DDX5 ARMCX4 FBXO3 NANP NFIL3 CES3 FBXW7 SIRT1 PLCXD1 STARD13 MAST4 GADD45B TNFRSF12A HMOX1 SEC24A UGDH PTGER4 DDX21 GATAD2A PNO1 ABCC1 IDI1 DUSP8 XIRP1 ATF3 ARID5B ZFP36L1 PHLDB2 PAQR9 ATP11B SELENOI KDM5B TP63 UGGT1 GTPBP4 P4HA1 NSMCE4A KCNQ4 SEH1L MIDN ARMCX1 PDGFB TET3 SORBS1 SLC9A1 RAP1B STX3 AZIN1 SRSF10 CTNNAL1 SLC25A5 ZYX ZNF516 SAT1 CLCN5 SRXN1 HDAC9 GUCY1B1 KLF11 UBE2J1 SLC3A2 PPP2CA SMG1 KIFC3 CD68 HBEGF IL18 IGFBP2 KDR KLF6 IL12RB2 FLNC TOP1 AEN TMEM263 SORT1 NEDD4 FRMD8 ARVCF OTUD1 OSBPL8 EGLN1 CNOT9 PTPN3 CITED2 NUP188 CCN1 ICAM1 FAM110B BBS5 CDK17 ENDOD1 ANGPT2 WARS1 COBLL1 VGLL2 ERO1B ITSN2 SAMD4A MIEF2 CSF1 OSMR DGKD WDR43 AKIRIN2 SCN3B CACHD1 TNC UBR7 ADM PALMD GOLIM4 STARD8 WEE1 RFLNB UCK2 NID2 GNG12 SPAG9 NMT2 HNRNPU PDK4 HHATL
